Paper: PMC5062586
Source: Rummagene, which extracts columns of genes from supplementary tables. Genes are given as human symbols even where the study used another organism, and not in the table's order.

Column: ddw069.nxml--Closest_gene_and_position_or_distance_Kb
Caption: Three genes (GOLGA3, KLF17 and IPP**5**)  Results of gene-centric association analyses of PCTs with a continuous measure of disease severity (extent interproximal attachment loss ≥3 mm) derived from gene-centric (MAGENTA) orthogonal analysis (adjusting for all other PCTs except the index one) among the Dental ARIC discovery sample (n = 975)GMFGGOLGA39.0 × 10−5bINPP5F6.7 × 10−3LUZP1UBE2CBP
Genes (9): TRA, C1QTNF7, RBMS3, SLC15A4, IFI16, SNRPN, TM9SF2, CLEC19A, PKP2

Column: ddw069.nxml--Symbol
Genes (73): MRPL32, GNG10, TM9SF2, SEC23A, POLE, YARS2, MEDAG, SAMD4B, CADM3, RFWD3, KIFC3, C7orf25, IFNA14, DMAP1, SEC23IP, IFNA17, PLEKHG2, MIA2, KLF17, ANKRD40, SNRPN, IFNA21, FA2H, UBE3D, MCMBP, KATNB1, SAMD8, SLC6A9, IFNL1, LRFN1, INPP5F, CAND1, DUSP29, GEMIN2, ZFP36, SNURF, SUPT5H, PKP2, TMC5, ZNF483, PRRC2B, IFNA10, CACNA1G, MED29, AIM2, IFNA7, DUSP5, TRAPPC6B, DNAJC25-GNG10, ABCC3, GOLGA3, SYT17, LUZP1, LUC7L3, IFNA16, HTR1D, KAT6B, MLKL, SMC3, C1QTNF7, BEGAIN, PNN, PTGR1, GMFG, ANKLE2, CBLN2, DLK1, ECPAS, IFI16, IFNL3, DNAJC25, PSMA2, DGKD

Column: ddw069.nxml--Gene_s
Genes (5): LUZP1, GMFG, GOLGA3, INPP5F, UBE3D
